Paper: PMC10085981
Source: Rummagene, which extracts columns of genes from supplementary tables. Genes are given as human symbols even where the study used another organism, and not in the table's order.

Column: 41420_2023_1424_MOESM1_ESM.docx-0-Supplemental_Table_1
Caption: the manufacturer’s instructions. Real-time polymerase chain reaction was used to quantify the levels of CXCL**1**  supplementary files
Genes (6): CD14, CXCL1, MRC1, CD163, GAPDH, CD68
